Paper: PMC8340647
Source: Rummagene, which extracts columns of genes from supplementary tables. Genes are given as human symbols even where the study used another organism, and not in the table's order.

Column: Table_2.docx-0-Gene
Caption: Click here for additional data file
Genes (27): NLRC5, DHX9, ISG15, IRF3, FASLG, AIM2, NLRP3, NOD2, TBK1, TLR4, TLR9, CD8A, IFIH1, CD4, MAVS, TLR2, IFI16, CD79B, TLR3, TLR8, TLR7, DHX36, STING1, IRF7, GZMB, DHX58, RIGI
